Paper: PMC8217544 (part 3 of 3)
Gene lists read by software from the paper's tables and supplementary files (Rummagene). Names were converted to human gene symbols, whatever the organism studied; row order is not kept.

Column: 41598_2021_91846_MOESM21_ESM.csv--Unnamed_0
Caption: Supplementary Information 21
Genes (41): ANXA2, BTG1, CRABP1, CRYAB, CYP26A1, DLK1, EDNRB, EMP3, ENO2, FABP5, FRZB, FTH1, FTL, GAP43, H2AZ2, HES6, ID3, IDH2, IFITM3, LGALS1, LGALS3, LY6H, MAGEH1, NPY, NQO1, NTRK2, PLP1, PTTG1, RSPO2, S100B, SFRP2, SQLE, STMN4, TIMP1, TM7SF2, TMEM97, TMSB15A, TTR, TUBA1B, WSB1, YARS1

Column: 41598_2021_91846_MOESM14_ESM.csv--Unnamed_0
Caption: Supplementary Information 14
Genes (486): ABHD2, ACADVL, ACAT2, ACOT7, ACTB, ACTG1, ACTL6B, ACTR1A, AGPAT2, ALDH9A1, ALDOA, ANK3, ANKRD12, ANXA1, ANXA2, ANXA5, ANXA6, AP1S1, AP1S2, APLP1, APLP2, APRT, ARK2C, ARL1, ARL6IP1, ASNS, ATAT1, ATCAY, ATL1, ATP11C, ATP1A3, ATP6V0E1, ATP6V1G2, ATRAID, AURKB, AUTS2, B2M, BASP1, BCAM, BCHE, BEX1, BIRC5, BLCAP, BLVRB, BMERB1, BMP7, BRD3, BSG, BUB3, BZW2, C12orf57, CA14, CA2, CALM1, CALM2, CALM3, CALR, CALU, CARHSP1, CBX1, CCDC112, CCNA2, CCNB1, CCNB2, CCNI, CD164, CD200, CD24, CD59, CD63, CD9, CD99, CDC20, CDC42, CDCA3, CDK1, CDKN2D, CDKN3, CDO1, CELF3, CELF4, CELF5, CENPA, CENPF, CENPH, CENPU, CEP15, CEP170, CETN2, CFAP126, CFL1, CHD7, CHGB, CIB1, CIMAP3, CKB, CKS1B, CKS2, CLU, COL18A1, COL6A1, CRABP1, CRABP2, CRMP1, CRYAB, CSDE1, CST3, CSTB, CTSD, CXADR, CXCL14, CYP1B1, CYSTM1, DAAM1, DAD1, DBN1, DCTN2, DCTN3, DCX, DDAH2, DEK, DHPS, DLGAP4, DMKN, DNAJB6, DNPH1, DPCD, DPYSL2, DPYSL3, DPYSL4, DTD1, DYNC1I2, DYNC1LI1, ECH1, EEF1B2, EIF4G2, ELAVL2, ELAVL3, ELAVL4, ENC1, ENO2, ERGIC3, EVL, FAM162A, FDFT1, FDPS, FEZ1, FGFR2, FKBP10, FKBP3, FNBP1L, FOLR1, FTH1, FTL, FXYD1, FXYD6, G6PC3, GABARAPL2, GADD45G, GALNT10, GAP43, GCSH, GDAP1L1, GDI1, GDPD2, GJA1, GLB1, GNAO1, GNG3, GPC2, GPM6A, GPNMB, GRM8, GRN, GSN, GSTA4, GSTK1, GSTP1, GULP1, H2AZ1, H3-3A, H4C3, HADHB, HDAC2, HES1, HES6, HEXB, HMGA1, HMGB1, HMGB2, HMGB3, HMGCS1, HMGN2, HMGN3, HNRNPA0, HNRNPA2B1, HNRNPDL, HNRNPH3, HSP90AA1, HSP90B1, HSPA5, HSPB1, HTR2C, ID1, ID3, IFI6, IFITM2, IFITM3, IGFBP5, IGFBP7, INA, ISYNA1, ITM2B, JPT1, KIDINS220, KIF22, KIF5B, KIF5C, KLC1, KLF7, KLHDC8B, KNSTRN, KPNA2, KRT18, KRT8, LAMP2, LAMTOR4, LGALS3BP, LHFPL6, LHX9, LRP10, LRPAP1, LUC7L3, LY6H, MACROH2A1, MACROH2A2, MAD2L1, MAP1B, MAP2, MAP4K4, MAPK8, MAPT, MARCKS, MARCKSL1, MASP1, MCM7, MDK, MEAF6, MEST, MEX3A, MFAP2, MGST1, MKI67, MLLT11, MORN2, MRPS6, MT-ATP6, MT-CO1, MT-CO2, MT-CO3, MT-CYB, MT-ND1, MT-ND2, MT-ND3, MT-ND4, MTF2, MXD3, MYDGF, MYL12A, MZT1, NAP1L4, NASP, NCAM1, NDUFB5, NEDD4L, NEFL, NEFM, NEU1, NEUROD1, NEUROD6, NFASC, NFIA, NFIB, NHLH1, NNAT, NONO, NOVA1, NPC2, NQO1, NR2F1, NREP, NRXN1, NSD3, NSG1, NSG2, NTRK2, NUCKS1, NUDT3, NUF2, NUSAP1, OLA1, OLFM1, OSTC, P4HB, P4HTM, PAFAH1B3, PAK3, PBK, PBX1, PBXIP1, PCBD1, PCBP4, PCLAF, PCNA, PCP4, PDIA3, PDLIM7, PERP, PFDN2, PGM2L1, PHF14, PHIP, PIMREG, PJA1, PKIA, PLK1, PLK2, PLS3, PLTP, PODXL2, POLR2L, POU2F2, PPA1, PPIA, PPIB, PPIC, PRC1, PRCP, PRDX4, PRDX6, PRNP, PSAP, PTGDS, PTMA, PTN, PTTG1, RAB3A, RAC3, RALYL, RANBP1, RBFOX2, RBM47, RBP1, RGS16, RHOC, RND3, RNF24, RPAIN, RPL12, RPL36, RPL41, RPS27L, RPS28, RPS6, RRM1, RRM2, RSBN1, RSPH1, RSPO1, RSPO2, RTN1, RTN3, RTN4, RUFY3, RUNDC3A, RUNX1T1, S100A13, SBK1, SCG2, SCG3, SDC2, SEC11A, SELENOM, SELENOP, SERF2, SERINC5, SERPINF1, SERPINH1, SET, SEZ6L2, SGO1, SKA2, SLC13A4, SLC25A39, SLC38A1, SLC5A3, SMARCA4, SMC3, SMC4, SMIM30, SNAP25, SNRPD1, SOX11, SOX4, SPARC, SPARCL1, SPC25, SQSTM1, SSTR2, STMN1, STMN2, STMN3, STMN4, STXBP1, SULF1, SUMO2, SVBP, SYP, SYPL1, SYT1, SYT4, TAC1, TAGLN3, TBCB, TCF4, TCF7L2, TERF2IP, TFAP2A, TFAP2B, THSD7A, TLCD3B, TMED9, TMEM147, TMEM179B, TMEM205, TMEM35A, TMEM97, TMEM98, TMPO, TMSB10, TMSB15A, TMSB4X, TNFRSF12A, TNFRSF1A, TOP2A, TPBG, TPD52L1, TPP1, TPX2, TRPM3, TSPAN13, TSPAN4, TSPAN7, TSPO, TTR, TTYH1, TUBA1A, TUBA1B, TUBB, TUBB2A, TUBB2B, TYMS, UBE2C, UBE2E3, UBE2I, UBE2S, UBE2T, UCHL1, UQCRB, USP11, VAMP2, VBP1, VIM, WLS, WSB1, YARS1, YIF1A, YWHAB, YWHAG, YWHAQ, YWHAZ, ZFP36L1, ZFP36L2, ZFYVE16, ZNF428, ZWINT

Column: 41598_2021_91846_MOESM11_ESM.csv--Unnamed_0
Caption: Supplementary Information 11
Genes (157): ACADVL, ACTB, ACTG1, ALDOA, ANXA6, AP1S2, APLP2, ATP1A3, ATP6V0E1, B2M, BEX1, BZW2, CA2, CALM1, CASP3, CCDC34, CCNI, CD164, CD24, CD59, CIB1, CIMAP3, CKS2, CLYBL, CRABP1, CRABP2, CRMP1, CRYAB, CXCL14, CYSTM1, DCX, DLK1, DPCD, DPYSL3, DTD1, EEF1B2, ELAVL4, FDPS, FEZ1, FKBP3, FOLR1, GAP43, GDAP1L1, GDI1, GNG3, GNG8, GPC2, GPM6A, GRN, H3-3A, H4C3, HADHB, HSPA5, HSPB1, HTR2C, ID1, ID2, ID3, IFITM2, IFITM3, IGFBP7, ITM2B, KLC1, KLHDC8A, KLHDC8B, KRT18, LMAN2, LY6H, MAP1B, MARCKSL1, MFNG, MGST1, MLLT11, MRPS6, MT-CO1, MT-CYB, MT-ND1, MT-ND2, MT-ND3, MT2A, NEUROD1, NEUROG1, NEUROG2, NFIA, NHLH1, NNAT, NPC2, NQO1, NSG1, NT5C3B, NTRK2, OLA1, OLIG3, P4HB, PAIP2, PAK3, PAM, PBX1, PCBP4, PCP4, PDPN, PEG10, PHGDH, PLK2, PLTP, POU3F2, PRNP, PSAT1, PTMA, PTN, RBP1, RCN2, RHOC, RND2, RPS11, RUNX1T1, SCG2, SCG3, SELENOM, SERPINF1, SERPINH1, SHOX2, SLC3A2, SMARCE1, SOX4, SPARC, SPARCL1, SPINT2, SQSTM1, STMN1, STMN2, SULF1, SYT4, TAGLN3, TCF7L2, TERF2IP, TKT, TLCD3B, TMEM106C, TMEM132A, TMEM179B, TMEM205, TMEM97, TMEM98, TMSB15A, TMSB4X, TPBG, TRPM3, TSPO, TTR, TUBA1A, TUBB, TUBB2B, TUBB4B, UBE2C, WNT2B, ZFP36L1

Column: 41598_2021_91846_MOESM27_ESM.csv--Unnamed_0
Caption: Supplementary Information 27
Genes (52): ADGRG1, APLP1, ATF5, ATP2B1, CDK6, CKB, CRABP1, CREB5, CST3, CTNNB1, CXCL14, DLK1, DNAJB1, FABP7, FTH1, GPNMB, GSG1, H4C5, HMGB2, HSPA6, ID1, IGF1, KPNA2, MT-ND5, NNAT, NR2F2, NREP, NRN1, OLIG3, PCBP4, PCP4, PDPN, PLP1, PLTP, PMCH, PON2, PRCP, PTPRS, RBFOX2, RPS27L, SERPINE2, SERPING1, SLC2A1, SOBP, SOX11, STMN2, SYT1, TPBG, TTR, UBB, VIM, ZIC2

Column: 41598_2021_91846_MOESM4_ESM.csv--Unnamed_0
Caption: Supplementary Information 4
Genes (91): ANXA2, ATP2B1, BIRC5, CBLN1, CCNB1, CCNB2, CD24, CD9, CDC20, CDH2, CDK1, CENPF, CKB, CKS1B, CKS2, CLDN5, CLU, CPVL, CST3, CXCL14, CYP1B1, DDIT3, EIF4EBP1, FDPS, FKBP10, FSTL1, FTL, GDPD2, H2AZ1, H4C3, HMGB2, HSPA9, HTR2C, ID1, ID3, IFI6, IFITM2, IFITM3, IGFBP5, ISYNA1, ITM2C, KPNA2, KRT18, KRT8, LGALS1, LGALS3BP, LRP10, LY6H, MDK, MT-CYB, MT2A, NFIA, NFIB, NUSAP1, PAX6, PCDH9, PCSK1N, PLTP, PMCH, PON2, PPIC, PPP1R15A, PRCP, PRNP, PTGDS, PTTG1, RBP1, SDC2, SELENOM, SLC3A2, SLIT2, SMC4, SPARC, SPARCL1, SPATS2L, SPINT2, SQSTM1, TCF7L2, TIMP1, TM4SF1, TOP2A, TPBG, TPM1, TTR, TUSC3, UBE2C, WLS, WNT2B, ZFHX4, ZFP36L1, ZNF521

Column: 41598_2021_91846_MOESM28_ESM.csv--Unnamed_0
Caption: Supplementary Information 28
Genes (141): ADD3, ANXA1, ANXA2, ARF4, ASCL1, ASNS, ASPH, ASS1, ATF5, BCAN, BUB3, CADM1, CCN1, CCND2, CD24, CD68, CDKN1A, CDKN2D, CDO1, CEP15, CNTNAP2, COL9A2, CRABP1, CRMP1, CRYAB, DAD1, DCX, DDIT3, DHRS2, DIO3, DKK1, DLK1, DLL1, DNAJB1, DOK5, EGR1, EMX2, EPHX1, FABP7, FDPS, FEZ1, FIBIN, FOS, GADD45B, GADD45G, GAP43, GDAP1L1, GDF15, GJA1, GNG3, GPM6A, GPNMB, GYPC, H1-2, H2AC6, H2AC8, H2BC5, H4C3, HES1, HES6, HMGB2, HMGN2, HMOX1, HSP90B1, IDI1, IER2, INA, JUN, KCNMA1, KLHDC8B, LGALS3, MAP1LC3A, MASP1, MCM7, MGST1, MT-ATP6, MT-CO1, MT-CO2, MT-CO3, MT-CYB, MT-ND2, MT-ND3, MT-ND4, MT1G, MT1X, MT2A, NASP, NEFM, NNAT, NOVA1, NQO1, NREP, ORC6, PCBP4, PCLAF, PCP4, PCSK1N, PGM2L1, PHLDA1, PIR, PLK2, PLP2, PLS3, PTGDS, RAB3A, RGS16, RPRM, S100A10, S100A11, S100A6, SAR1A, SARNP, SBF2, SELENOM, SGK1, SH3BGRL3, SLC22A17, SNAP25, SOX2, SPARC, STMN1, STMN2, STMN4, TAGLN, TAGLN3, TFDP2, TGIF1, TKT, TLCD3B, TMEM47, TMSB15A, TP53I11, TRPM3, TTR, UBE2C, VAMP5, VASN, WLS, ZFP36L1, ZNF22, ZNRD2

Column: 41598_2021_91846_MOESM31_ESM.xlsx-Sheet1-Gene
Caption: Supplementary Information 31
Genes (10): ACTB, ATOH1, EN1, EN2, GAPDH, GBX2, KIRREL2, OLIG2, OTX2, PTF1A

Column: 41598_2021_91846_MOESM29_ESM.csv--Unnamed_0
Caption: Supplementary Information 29
Genes (93): ANXA1, ATP6V1G2, BASP1, BTG1, CADM2, CALM2, CBLN1, CCDC78, CCNI, CDKN1A, CENPW, CIBAR2, CKB, CKS2, CLDN5, CLU, CMKLR2, CRABP1, CRMP1, CTSD, CTSV, CYP1B1, DCX, DYNLRB2, EGFL6, ENPP2, FABP7, FEZ1, FHL1, FOCAD, FTL, FXYD6, GAP43, GDAP1L1, GPM6B, H1-2, H2AZ2, H4C3, HMGB3, HMGCS2, HMGN2, HOATZ, HPGD, ID3, IGF1, IGFBP7, JPT1, LRATD1, LY6H, MARCKS, MARCKSL1, MCUB, MLLT11, NELL2, NFKBIA, NNAT, NPY, NR2F1, NSG2, NUSAP1, PDLIM2, PMCH, PTGDS, PTTG1, ROPN1L, RSPH9, RTN1, SDCBP, SERPINF1, SLC39A12, SOX11, SOX4, STMN1, STMN2, SYT1, TAGLN3, TGIF1, TMEM117, TMSB10, TMSB15A, TMSB4X, TNNT1, TOP2A, TRA2B, TSC22D1, TTYH1, TUBB2A, TUBB2B, TYRP1, UBE2S, VAMP2, VIM, ZIC1

Column: 41598_2021_91846_MOESM20_ESM.csv--Unnamed_0
Caption: Supplementary Information 20
Genes (71): ACTA2, ANXA1, APOE, ATF5, ATP1A3, BLCAP, CA2, CCL2, CD24, CELF4, CLDN5, CRABP1, CRMP1, CRYAB, CTNNB1, CXCL14, CXCR4, DCX, EFEMP1, ELAVL3, FRZB, GAP43, GDAP1L1, H1-0, HMGCS2, HTR2C, IGFBP7, INA, JPT1, KIF5C, LUM, LYPD1, MASP1, MEIS2, MLLT11, MRPS18B, NCAM1, NEUROD1, NNAT, NOVA1, NR2F1, NR2F2, NREP, NSG1, NSG2, PEG10, PKIA, PMCH, PTP4A1, RAB3A, RBP1, RTN1, S100A6, SOX4, SPARCL1, STMN1, STMN2, STMN4, SYT4, TAGLN, TAGLN3, TFAP2B, TLCD3B, TMSB15A, TRH, TSC22D1, TTR, TUBB2A, TUBB2B, VAMP2, WIF1

Column: 41598_2021_91846_MOESM36_ESM.xlsx-Sheet1-236_common_elements_in_PN_Aldinger_PN_Nayler_Unknown_Nayler_and_PN_Carter
Caption: Supplementary Information 36
Genes (236): AATF, ABHD12, ABI2, ACBD6, ACTL6B, ACTR3, AFF4, AGK, AGRN, AKAP9, AMN1, ANAPC5, ANKRD12, ANKS3, AP1AR, AP2B1, ARL8B, ASH1L, ATAD1, ATCAY, ATL1, ATP1A3, ATP2A2, ATP6V0A1, ATP6V1A, ATP6V1C1, ATRX, ATXN10, ATXN2L, B3GAT2, BASP1, BTBD10, BZW2, CALB1, CAPN2, CAPN7, CCDC112, CCDC91, CD200, CDS2, CELF3, CEP70, CERS5, CHCHD6, CITED2, CLK4, CLSTN3, CLTC, COG6, CRMP1, CRY1, CTTN, CUL2, CYFIP2, DAAM1, DCX, DDX6, DEAF1, DHX29, DHX57, DLGAP4, DNAJB14, DNM1L, DTD1, DYNC1I2, DYNC1LI1, ELAVL3, EPC1, EPS15L1, EXOC1, EXOC5, FAM168B, FAM222B, FAM3C, FBXL5, FEZ2, G3BP2, GALNT11, GDAP1, GFOD2, GFPT1, GGT7, GIGYF2, GIT2, GNB1, GOPC, GRIPAP1, HPCAL1, IFNAR1, INA, INO80D, IP6K1, JUP, KDM1A, KDM5B, KIF1A, KIF2A, KIF3A, KIFAP3, KLHL23, KLHL7, KPNA1, KRIT1, LANCL1, LANCL2, LASP1, LMBR1L, LRRC49, LRRFIP1, LYPD1, MACROH2A2, MAN1A2, MAP7D1, MAPRE3, MARCHF7, MARK4, MAU2, MECP2, METAP1, MFSD11, MGRN1, MTMR6, MTX2, NAPG, NARF, NDRG3, NDRG4, NDUFAF2, NEFM, NLGN2, NOVA2, NPEPPS, NR2F1, NSG1, NUDCD3, NUDT3, PAFAH1B1, PALM, PCF11, PCP4, PDHX, PHF20, PLEKHA1, PODXL2, PPA2, PPP3CB, PRKRIP1, PRMT2, PRPF40B, PRRC2C, PSD, PSPC1, RAB10, RAB3C, RABEP1, RAF1, RB1CC1, RBM5, RC3H2, RHOT1, RIMKLB, RSPRY1, RTN1, RTN4, RUFY3, SBK1, SCAMP1, SCN3B, SEC31A, SEPTIN3, SEPTIN6, SH3BP5, SH3YL1, SHOC2, SLC16A2, SLC30A9, SLC37A3, SLC39A10, SLC6A15, SMAP2, SMARCA4, SMARCC2, SMARCD1, SMARCD3, SNAPC3, SNX10, SNX27, SNX4, SOX4, SPPL2B, SPTLC2, SRPK2, SS18L1, STAU2, STRIP1, STT3B, STX12, STX8, STXBP1, SUGP2, SYT5, TBC1D14, TBC1D23, THRA, TIA1, TLE1, TMEM63B, TNFRSF21, TRIB2, TRIM44, TTC13, TTL, TUBB3, TXNDC15, UBE2D1, UBE2G1, UBE2K, UBE3A, UBXN2A, UGCG, USP33, USP4, VEZT, VLDLR, VMP1, VOPP1, VPS36, VPS45, VTA1, WASF1, WDR47, YWHAG, YWHAZ, ZC2HC1A, ZFP90, ZYG11B

Column: 41598_2021_91846_MOESM35_ESM.xlsx-Sheet1-852_common_elements_in_PN_Aldinger_PN_Nayler_and_Unknown_Nayler
Caption: Supplementary Information 35
Genes (840): AAK1, AATF, ABHD12, ABI2, ACAP2, ACBD6, ACIN1, ACOX3, ACSL4, ACTL6B, ACTN4, ACTR3, ACYP2, ADAR, ADD1, ADK, ADNP, ADSS2, AFF4, AFTPH, AGK, AGRN, AKAP9, AKR1C1, AMN1, ANAPC10, ANAPC5, ANKRD10, ANKRD12, ANKRD13C, ANKS3, ANO10, AP1AR, AP1G1, AP2B1, AQR, ARGLU1, ARL10, ARL13B, ARL17B, ARL8B, ARMC9, ASH1L, ATAD1, ATCAY, ATF6, ATF7IP2, ATL1, ATL2, ATN1, ATP1A3, ATP2A2, ATP6V0A1, ATP6V1A, ATP6V1C1, ATRX, ATXN10, ATXN2L, ATXN3, B3GALNT2, B3GAT2, BASP1, BBS7, BCAT1, BCL7C, BCOR, BDP1, BLZF1, BMS1, BOD1L1, BRD10, BRD4, BTBD10, BZW2, C14orf132, CALB1, CAPN2, CAPN7, CARM1, CARS2, CASC3, CASP8AP2, CBR4, CC2D2A, CCAR1, CCDC112, CCDC14, CCDC50, CCDC6, CCDC66, CCDC82, CCDC91, CCDC93, CCP110, CCSER2, CD200, CD276, CD46, CDC16, CDC73, CDK12, CDK8, CDS2, CELF3, CEP104, CEP57, CEP57L1, CEP63, CEP70, CEP78, CEP89, CEP95, CERK, CERS5, CHCHD6, CHD8, CHFR, CIC, CITED2, CLCN6, CLINT1, CLK4, CLPB, CLSTN3, CLTC, CNOT10, CNOT4, CNST, CNTNAP3B, COG3, COG6, COL18A1, COPG2, CPSF6, CREB1, CRLF3, CRMP1, CRTC3, CRY1, CSAD, CSE1L, CSNK1G3, CSRNP2, CSTPP1, CTCF, CTNNB1, CTNNBL1, CTNND1, CTTN, CUL1, CUL2, CUL3, CUL4A, CUL5, CWC27, CYB5D2, CYFIP2, CYRIA, DAAM1, DCAF16, DCAF5, DCAF6, DCAKD, DCBLD2, DCHS1, DCP2, DCTN1, DCTN4, DCX, DDHD1, DDHD2, DDX10, DDX6, DEAF1, DESI2, DGCR2, DGCR8, DHX29, DHX57, DHX9, DLGAP4, DNAJB14, DNAJC10, DNM1L, DNMT1, DNMT3A, DPP8, DRAXIN, DTD1, DYM, DYNC1I2, DYNC1LI1, DZIP3, EDEM3, EDRF1, EEA1, EFCAB7, EIPR1, ELAVL1, ELAVL3, ELMO2, ELP2, ELP3, ENTPD4, EPC1, EPS15L1, EXD3, EXOC1, EXOC5, EXOSC10, EXT2, EYA3, FADS2, FAM107B, FAM168B, FAM222B, FAM227A, FAM228B, FAM3C, FANCL, FARSB, FBXL5, FBXO16, FBXO34, FBXO42, FBXW11, FEZ2, FIG4, FIP1L1, FMR1, FNBP4, FOXO3, FRA10AC1, FUBP1, FUBP3, G2E3, G3BP2, GAK, GALK2, GALNT11, GARRE1, GDAP1, GDAP2, GFOD2, GFPT1, GGT7, GIGYF2, GIT2, GLYR1, GNB1, GNG4, GOLGA3, GOLGA4, GOLIM4, GOLPH3, GOPC, GPALPP1, GPATCH2L, GPATCH8, GPC1, GPC2, GPR107, GPR137B, GPR161, GRIPAP1, GSPT1, GTF2E2, GTF2I, HDAC7, HERPUD2, HGSNAT, HIF1A, HMGCR, HOOK2, HOOK3, HPCAL1, HS2ST1, HYCC2, IBTK, IDS, IFNAR1, IGF2BP1, ILF3, ILKAP, IMMT, INA, INO80D, INSR, INTS3, INTS4, INTS8, IP6K1, IPO9, IQCB1, IQCE, IREB2, ITGB1BP1, ITSN2, JADE1, JUP, KATNBL1, KCMF1, KDM1A, KDM4A, KDM5A, KDM5B, KDM5C, KDM6B, KHDRBS1, KIAA0930, KIF1A, KIF21A, KIF2A, KIF3A, KIF3B, KIFAP3, KLHL20, KLHL23, KLHL24, KLHL42, KLHL7, KMT2B, KPNA1, KPNA3, KPNA4, KPNA5, KPNA6, KRIT1, LAMC1, LANCL1, LANCL2, LARP1, LARP1B, LARP4, LARS1, LAS1L, LASP1, LENG8, LIMS1, LIPA, LMBR1L, LMNA, LMNB1, LNPK, LPCAT4, LPIN1, LRCH2, LRRC37B, LRRC40, LRRC49, LRRFIP1, LRRFIP2, LRRIQ1, LTN1, LUC7L, LUC7L3, LUZP1, LYPD1, LYPLA1, MACO1, MACROH2A2, MAN1A2, MAP3K7, MAP7D1, MAPKAP1, MAPKAPK5, MAPRE3, MARCHF7, MARK4, MATCAP1, MAU2, MBTPS1, MCMBP, MCPH1, ME2, MECP2, MED15, MED24, METAP1, METTL16, METTL6, MEX3A, MFN1, MFSD11, MGA, MGMT, MGRN1, MICAL1, MICU1, MICU2, MIER1, MIGA1, MINDY2, MINDY3, MLXIP, MMS19, MNAT1, MORC2, MPHOSPH6, MPZL1, MRPS25, MSH2, MTF2, MTFR1, MTHFD2L, MTM1, MTMR4, MTMR6, MTMR9, MTX2, MYO19, MYO6, NAA15, NAA25, NAA35, NAPG, NARF, NBEAL1, NCOA7, NDRG3, NDRG4, NDUFAF2, NDUFAF6, NDUFS1, NEFM, NELFA, NEMF, NFX1, NFXL1, NGLY1, NLGN2, NLN, NMD3, NOL10, NOVA2, NPEPPS, NR2C1, NR2F1, NSG1, NSL1, NSUN6, NT5C3A, NUBPL, NUDCD3, NUDT3, NUMB, NUP133, NUP160, NUP88, NUP93, NUP98, NVL, OFD1, OGDH, OGG1, OPA1, OPTN, ORC2, ORC3, ORC5, OXCT1, OXSR1, PACRGL, PACS2, PAFAH1B1, PALM, PANK3, PBRM1, PCF11, PCMTD2, PCNX4, PCP4, PCSK7, PDCD4, PDCD6IP, PDHX, PDXDC1, PDZD8, PECR, PEX3, PGM2L1, PHC1, PHF12, PHF14, PHF20, PHF20L1, PHF3, PHF6, PIAS2, PIGL, PIGU, PIP5K1A, PITPNB, PLEKHA1, PLEKHA8, PMS1, PODXL2, POGZ, POLR2A, POLR3A, POM121, POM121C, POU2F2, PPA2, PPHLN1, PPIL2, PPP1R12A, PPP1R21, PPP2R5E, PPP3CB, PPP6R2, PRKAA2, PRKAR2A, PRKCI, PRKCZ, PRKDC, PRKRIP1, PRMT2, PRMT7, PRPF39, PRPF40B, PRPF8, PRPSAP1, PRR14L, PRRC2A, PRRC2C, PRRT2, PSD, PSEN1, PSMG4, PSPC1, PTCD3, PTPN1, PTPN11, PTPN2, PTPN23, PUS7L, PWWP2A, PXK, QRICH1, RAB10, RAB28, RAB3C, RAB3GAP1, RABEP1, RAD50, RAD54L2, RAF1, RANBP2, RANBP3, RAP1A, RAP1GDS1, RARS2, RB1CC1, RBBP4, RBL2, RBM10, RBM19, RBM25, RBM26, RBM27, RBM28, RBM5, RBM6, RC3H2, REV1, RHOT1, RIC3, RIF1, RIMKLB, RNF149, RNF157, RNF4, RNFT2, RNPC3, ROCK1, RPAP2, RPRD1A, RRAS2, RSPRY1, RSRC1, RSU1, RTN1, RTN4, RUFY1, RUFY3, SACM1L, SAMD4B, SAMD8, SAP130, SBF1, SBK1, SCAF4, SCAMP1, SCD5, SCN3B, SCYL2, SDCCAG8, SEC16A, SEC22A, SEC31A, SEC63, SECISBP2, SECISBP2L, SEL1L, SENP5, SEPTIN11, SEPTIN3, SEPTIN6, SETDB1, SFPQ, SFSWAP, SFXN1, SH3BP5, SH3GLB1, SH3KBP1, SH3YL1, SHOC2, SLC16A2, SLC25A24, SLC30A7, SLC30A9, SLC35E3, SLC37A3, SLC38A1, SLC38A6, SLC38A9, SLC39A10, SLC6A15, SLC9B2, SLX4IP, SMAD2, SMAD4, SMAP1, SMAP2, SMARCA4, SMARCC1, SMARCC2, SMARCD1, SMARCD3, SMC1A, SMG7, SNAPC3, SNRNP200, SNX10, SNX19, SNX24, SNX27, SNX4, SOX4, SP3, SPATA7, SPATS2, SPPL2B, SPTLC2, SRPK1, SRPK2, SRRT, SS18L1, ST7L, STAM2, STAU2, STRIP1, STT3B, STX12, STX18, STX2, STX8, STXBP1, SUCO, SUGP2, SUPT20H, SUPT6H, SYMPK, SYNRG, SYT13, SYT5, TACC1, TAF1B, TAMM41, TBC1D14, TBC1D15, TBC1D23, TBC1D9B, TCAIM, TCERG1, TDP1, TENT2, TENT4B, TFCP2, THOC1, THOC2, THRA, TIA1, TLE1, TLK1, TM9SF3, TMED8, TMEM184B, TMEM63B, TMLHE, TMOD3, TNFRSF21, TNPO2, TNPO3, TOGARAM1, TOMM70, TRA2A, TRAPPC12, TRIB2, TRIM37, TRIM44, TRIP11, TRIT1, TRMT13, TRPC4AP, TSC2, TSEN2, TSLIG1, TSPAN14, TTC13, TTC14, TTC27, TTL, TUBB3, TUBGCP3, TUG1, TUT7, TXNDC15, TYW1, U2SURP, UBA6, UBAP2, UBAP2L, UBE2D1, UBE2G1, UBE2K, UBE2Q2, UBE2R2, UBE3A, UBE3D, UBTD2, UBTF, UBXN2A, UBXN2B, UCK2, UGCG, UIMC1, UPF3A, UQCC1, URI1, USO1, USP14, USP15, USP33, USP4, USP40, USP42, USP48, USP7, UTP23, UXS1, VEZT, VIRMA, VKORC1L1, VLDLR, VMP1, VOPP1, VPS36, VPS37A, VPS45, VTA1, WASF1, WASHC5, WASL, WDR20, WDR33, WDR41, WDR43, WDR47, WDR48, WDR75, WDSUB1, WDTC1, WLS, WNK3, WWP2, XPO6, XRN2, XXYLT1, YAF2, YME1L1, YWHAG, YWHAZ, YY1AP1, ZBTB35, ZBTB38, ZC2HC1A, ZC3H13, ZC3H14, ZC3H6, ZC3H7A, ZC3H8, ZCCHC7, ZFP64, ZFP90, ZFR2, ZFX, ZMYM2, ZMYM5, ZNF106, ZNF133, ZNF138, ZNF148, ZNF160, ZNF197, ZNF25, ZNF250, ZNF254, ZNF346, ZNF397, ZNF420, ZNF431, ZNF445, ZNF451, ZNF493, ZNF518A, ZNF528, ZNF529, ZNF644, ZNF652, ZNF714, ZNF721, ZNF793, ZNF814, ZNF91, ZRANB2, ZSWIM8, ZYG11B, ZZZ3

Column: 41598_2021_91846_MOESM17_ESM.csv--Unnamed_0
Caption: Supplementary Information 17
Genes (46): ANXA1, BIRC5, CA2, CCNB1, CCNB2, CENPF, CRABP2, CXCL14, DCN, EMX2, HES6, HTR2C, ID1, IFITM3, IGF1, IGFBP7, KPNA2, MRPS6, MT-ATP6, MT-CO1, MT-CO2, MT-CO3, MT-CYB, MT-ND1, MT-ND2, MT-ND3, MT-ND4, NUSAP1, PCP4, PKM, PLS3, PMCH, PTGDS, PTTG1, RSPO2, SELENOM, SERINC5, SERPINF1, SLC5A3, TOP2A, TPBG, TRH, TRPM3, TTR, UBE2C, ZFYVE16
